Paper: PMC11239590
Source: Rummagene, which extracts columns of genes from supplementary tables. Genes are given as human symbols even where the study used another organism, and not in the table's order.

Column: mmc1.xlsx-Supplementary_Table_S2-Table_S2_Pathways_immune_signatures_DNA_damage_repair_pathways_and_biological_processes_and_their_marker_genes
Genes (200): HPN F3 PTGER4 SLC11A2 MXD1 STAB1 RELA EREG P2RX4 IL1R1 AXL TNFSF15 CCL2 PLAUR LY6E NLRP3 TAPBP SLC31A2 IL10 CCRL2 IL1A PTGIR ABI1 CSF3R MYC ADM SRI DCBLD2 NMI NPFFR2 TACR1 GP1BA ICAM4 CD48 LDLR RGS1 CD14 IL4R SLAMF1 HAS2 CLEC5A IL18R1 SLC4A4 SLC31A1 ITGA5 MMP14 PSEN1 KCNJ2 LYN CXCL10 CD69 GCH1 BST2 CD70 KLF6 CCL20 IRAK2 LPAR1 TIMP1 SEMA4D OSMR HIF1A MET SLC1A2 CCL17 CSF3 SELE BEST1 IRF1 NMUR1 PDPN CDKN1A LCP2 CHST2 P2RY2 AQP9 CYBB GNAI3 RNF144B IL15 MEP1A CX3CL1 PIK3R5 TNFRSF1B RGS16 TNFAIP6 TNFSF9 OPRK1 ICAM1 SELL LIF PTPRE IL7R HRH1 APLNR NFKBIA MSR1 GNA15 CD82 BTG2 SLC28A2 GPR183 CCL5 RAF1 TACR3 SELENOS LTA MEFV TPBG ABCA1 GPR132 RASGRP1 ADORA2B OLR1 PCDH7 VIP CXCL9 C3AR1 NAMPT CCL22 ICOSLG LAMP3 FFAR2 IRF7 BDKRB1 SCN1B IL10RA SCARF1 TLR2 ROS1 ADRM1 LCK CCL24 FZD5 TNFSF10 P2RX7 CXCL11 CSF1 EMP3 GPC3 ACVR1B TLR1 RIPK2 EBI3 RHOG CMKLR1 ATP2A2 PTAFR MARCO IL18RAP ITGB3 GABBR1 CCR7 CALCRL ATP2B1 TNFRSF9 HBEGF IL1B PDE4B SERPINE1 KIF1B IFITM1 IFNAR1 CXCL8 CXCR6 PTGER2 KCNA3 IL18 TLR3 INHBA ATP2C1 FPR1 C5AR1 PVR NDP ACVR2A CD40 ITGB8 EDN1 KCNMB2 OSM AHR RTP4 IL12B SGMS2 PROK2 IFNGR2 SLC7A1 CCL7 CXCL6 SPHK1 ADGRE1 EIF2AK2 IL6 CD55 IL2RB SLC7A2 NFKB1 IL15RA NOD2

Column: mmc1.xlsx-Supplementary_Table_S2-Unnamed_2
Genes (12): PTPRC CD2 CD8A CD3D ICAM1 CD3E THY1 ITGAL CD3G ITGB2 CD247 CD28

Column: mmc1.xlsx-Supplementary_Table_S2-Unnamed_3
Genes (6): GPR15 FOXP3 IL5 CTLA4 IL32 IL4

Column: mmc1.xlsx-Supplementary_Table_S2-Unnamed_7
Genes (15): CD8A TIGIT CXCR6 LAG3 CCL5 CMKLR1 NKG7 CD274 CD27 IDO1 CXCL9 PSMB10 STAT1 CD276 PDCD1LG2

Column: mmc1.xlsx-Supplementary_Table_S2-Unnamed_9
Genes (23): RFC4 MSH3 RPA2 RPA4 PCNA RPA3 SSBP1 MLH3 RFC3 PMS2 RPA1 POLD4 POLD2 EXO1 LIG1 MSH6 RFC2 POLD1 POLD3 MSH2 RFC5 MLH1 RFC1

Column: mmc1.xlsx-Supplementary_Table_S2-Unnamed_10
Genes (33): MBD4 POLD2 TDG HMGB1 FEN1 POLD3 POLE3 POLD4 POLB MUTYH PARP3 LIG3 PCNA NTHL1 POLE2 POLE XRCC1 NEIL1 PARP4 POLL POLE4 APEX2 NEIL2 NEIL3 POLD1 PARP2 OGG1 APEX1 SMUG1 LIG1 UNG PARP1 MPG

Column: mmc1.xlsx-Supplementary_Table_S2-Unnamed_11
Genes (44): DDB2 LIG1 RPA2 POLE3 RFC2 RPA4 XPA GTF2H4 RAD23A GTF2H5 ERCC1 GTF2H3 POLD3 ERCC5 GTF2H2 CUL4B CCNH POLD4 RBX1 RAD23B POLE CETN2 ERCC6 ERCC4 RPA1 RFC1 ERCC2 POLD2 ERCC8 PCNA GTF2H1 POLD1 RPA3 RFC3 RFC4 RFC5 ERCC3 CUL4A CDK7 MNAT1 POLE2 DDB1 XPC POLE4

Column: mmc1.xlsx-Supplementary_Table_S2-Unnamed_12
Genes (54): FAAP24 TELO2 FANCL HES1 RMI1 ERCC4 FANCG RPA2 POLH FAAP100 FANCM RPA3 RAD51 FANCB ATRIP SLX1A ERCC1 REV3L TOP3B SLX1B EME1 TOP3A FANCI CENPS FANCC POLN FAN1 FANCA CENPX CENPS-CORT RAD51C BLM BRCA2 WDR48 MUS81 UBE2T POLI BRCA1 POLK FANCD2 FANCF EME2 ATR RMI2 SLX4 REV1 FANCE BRIP1 MLH1 RPA4 USP1 PALB2 RPA1 PMS2

Column: mmc1.xlsx-Supplementary_Table_S2-Unnamed_13
Genes (28): XRCC3 POLD1 RAD51C RAD51B RAD51 RAD54B RPA4 RPA3 BLM NBN EME1 SEM1 MUS81 BRCA2 SSBP1 RPA1 RAD51D POLD2 POLD3 RPA2 RAD54L POLD4 TOP3B RAD50 RAD52 XRCC2 MRE11 TOP3A

Column: mmc1.xlsx-Supplementary_Table_S2-Unnamed_14
Genes (13): POLM PRKDC FEN1 DCLRE1C POLL RAD50 NHEJ1 XRCC4 XRCC6 DNTT LIG4 MRE11 XRCC5

Column: mmc1.xlsx-Supplementary_Table_S2-Unnamed_16
Genes (20): UBE2N POLH POLQ SHPRH POLK POLM UBE2A REV3L WDR48 HLTF RAD18 UBE2B REV1 USP1 POLN PCNA POLB MAD2L2 UBE2V2 POLI

Column: mmc1.xlsx-Supplementary_Table_S2-Unnamed_17
Genes (5): RRM2 NUDT15 RRM1 NUDT18 NUDT1

Column: mmc1.xlsx-Supplementary_Table_S2-Unnamed_19
Genes (107): RARS2 UTP6 DNMT3B HAUS6 RPF2 RARS1 UGGT2 DPH3 HAS2 SOHLH2 ERCC2 HAUS1 SIRAL1 XRCC5 TET1 GPR176 TBC1D16 EIF2B3 GBE1 TBCE RRAS2 MSH6 MED20 DLGAP5 NMNAT2 LIN28B CPSF3 IARS1 PAICS DIAPH3 MMADHC HDAC2 DDX1 TM2D2 MYCN EIF2AK4 RAB3B XXYLT1 C14orf119 PLAA BCKDHB HTR7 KIF7 GPX8 ACTRT3 DHX15 PDHB RIOK2 ARMCX2 FZD2 KIF20A ROR1 ATP11C BOD1 NREP GDF3 DTD1 MIS18A HESX1 TRIM24 BMPR1A CENPH MTHFD2 ICMT CCL26 PLRG1 BBS9 TEX10 HAT1 XPOT FANCB INHBE DCUN1D5 APLP1 MRPL3 FGF2 SEC11A CDH6 ASCC3 MTREX RTRAF TRPC4 FST SNX8 OSTC RAD1 SLC25A3 SAMM50 DIMT1 SNRPD3 TRNT1 IGF2BP1 ARMC9 CDC123 PFAS MTHFD1L ALX1 UBE2K IPO5 GNL2 HDX ADH5 ORC1 HMGA2 DACT1 SLC24A1 CENPI

Column: mmc1.xlsx-Supplementary_Table_S2-Unnamed_20
Genes (201): CDON PDZD7 MAML1 ABL1 MTOR FAM20C AGT STRC MYH9 WNT11 TNFSF9 TNFSF11 IL11 NFATC2 SEMA7A CDK1 PROM1 MYF5 AXL PAFAH1B1 TSPAN2 ATOH1 BCL3 IL23A HEY2 NKX2-3 RAC1 CCL19 FGF8 PTPN11 HIF1A NTRK1 CEBPA NCKAP1L BCL11B HHEX STK11 HDAC2 RELB NKX2-1 PAX2 PRDM1 ATP11C GATA6 NKAP CSF1 LEF1 NRP1 SHOX2 NHERF1 SLITRK6 MEF2A MAP2K1 BRAF PTGER4 ERCC2 ZBTB1 SAV1 STAT5B MYLK3 BMP6 IRF4 FLT3LG TSC1 PITX2 WDPCP ACVR1 SEMA4A LAMB2 MEF2C NTRK2 FADD SOX4 LIF IL15 SOX11 MMP14 RB1 WT1 GATA1 RUNX2 EP300 MYO7A SP3 LHX1 DLL4 BLOC1S6 LMNA PROX1 CASP8 EMX1 JUNB IL20 LHFPL5 IL23R BCL2 BMP2 PTN INSM1 KIT SCRIB FGFR1 TMEM100 SNAI1 MYOD1 GDNF SYK AKT1 TRAF6 CD86 ATP7A ZEB2 NRG1 EPHA2 POU4F3 SOD1 KDM6B KITLG ARX CAV3 MYOG LGALS1 TGFBR2 CCNB1 FOXA1 SOX6 SRF PF4 HOXA5 GATA4 ZAP70 MAPK14 CYP26B1 SMAD4 CEBPB GNAS GDF7 RAG1 RXRA TENM4 FOXC2 RUNX1 SLC4A7 EDNRB WNT5B SPI1 IL12B JAG2 CLIC5 CREB1 DCSTAMP EOMES KDM1A JUN PPARG SEC24B FGFR2 EDN3 THRA IL31RA LEP MAPK3 OVOL2 ERBB4 CSF1R CDH2 HMGB1 MYF6 FOXP1 BATF IGF1 LYN CSF2 IL2 BMP10 SOX10 DRD1 TAL1 MESP1 PTPRZ1 ATP2B2 WNT7A PSEN1 OCSTAMP ATG5 PLS3 NFIB IL4R TP63 LGALS9 WNT8A MCOLN3 GDPD5 TGFB2 ILK GSX2 CDC42 VEGFA ANXA1 TMC1 ADA
